Paper: PMC12637226
Source: Rummagene, which extracts columns of genes from supplementary tables. Genes are given as human symbols even where the study used another organism, and not in the table's order.

Column: mmc1.docx-0-Supplemental_Material_Table_1_Forward_and_reverse_primer_sequences_used_for_qRT-PCR
Genes (16): ABCB1, ABCB11, ABCC4, ABCG5, ABCG8, ACTB, CYP27A1, CYP7A1, CYP7B1, CYP8B1, FABP6, FGF19, NR0B2, NR1H4, SLC10A2, SLC51A
